Paper: PMC10864187
Source: Rummagene, which extracts columns of genes from supplementary tables. Genes are given as human symbols even where the study used another organism, and not in the table's order.

Column: 41592_2023_2115_MOESM3_ESM.xlsx-Table_S3-Unnamed_0
Genes (14): ARHGEF28, BAZ1B, NUP205, FNDC3B, FOSL2, KIF1C, DGKD, ITPR3, EGFR, POGK, ELAVL1, HEG1, NCOR1, APC
